Paper: PMC9633298
Source: Rummagene, which extracts columns of genes from supplementary tables. Genes are given as human symbols even where the study used another organism, and not in the table's order.

Column: CAS-113-3932-s001.xlsx-S3_Enhancers-Unnamed_1
Caption: Public datasets analyzed in this study are summarized in Table **S1**  Table S1‐S13  Click here for additional data file
Genes (827): ABHD11 ABHD12 ABR ACD ACOT7 ACSS1 ACTG1 ACTL10 ACTR3C ADGRG1 ADIRF ADRA2C AGAP3 AGO2 AHDC1 AHRR AKT1S1 ALDH3A1 ALS2CL AMER3 ANAPC2 ANGPTL2 ANKRD13D ANKRD65 ANP32B ANXA2R AOPEP APMAP APOLD1 APOM ARAP1 ARHGAP23 ARHGDIA ARHGEF10L ARHGEF16 ARHGEF19 ARID1A ARID1B ARL8A ASCL1 ASIC3 ASPNAT ATF4 ATG16L2 ATL3 ATN1 ATP1B1 ATP2A3 ATP6AP1 ATP6V0B ATPSCKMT B3GAT3 B4GALT2 B4GAT1 BACE1 BAG6 BAHD1 BASP1 BCL2L1 BCL9L BCOR BEGAIN BEST1 BHLHA15 BHLHE40 BMPER BRD2 BRD9 BRI3 BRMS1 BRMS1L BSCL2 BSND BSX BTBD2 C12orf57 C14orf132 C14orf180 C15orf62 C16orf86 C20orf144 C2CD2L C6orf120 C6orf136 C6orf47 C6orf62 C8orf82 CACNA1H CALM1 CAMK2B CAMKK1 CAMTA1 CAPG CAPN1 CARMIL2 CARS1 CARS2 CASZ1 CBX8 CCDC106 CCDC167 CCDC187 CCDC24 CCDC33 CCDC85C CCDC88B CCDC88C CCL28 CCNE2 CCNL2 CCR10 CCT5 CD63 CD81 CD82 CDC20 CDC25B CDC42BPG CDH22 CDIN1 CDK13 CDK18 CDK2AP2 CDK5 CDK5R1 CDK5R2 CDKN1A CDKN1B CDKN2A CDKN2C CEBPA CELSR2 CEND1 CENPB CEP57 CFAP99 CFL1 CHAF1A CHD3 CHD5 CHGA CHMP2A CHRAC1 CHRM4 CHST13 CHST14 CIC CIDEB CIRBP CKB CLDN3 CLDN4 CLK3 CLPTM1L CLSTN1 CMBL CMIP CNIH2 CNOT12 CNTNAP1 COQ8B CORO1B CPA1 CPLANE1 CPLANE2 CPLX2 CREBZF CRIP1 CRIP2 CRYBA2 CSF1 CSNK2B CSRP1 CTBP1 CTBP2 CTNNBIP1 CUEDC1 CUL1 CUTA CXXC5 CYB561 CYBA CYRIB DALRD3 DAXX DBNDD1 DDR1 DDRGK1 DDX56 DEK DENND11 DGKZ DHRS11 DHRS12 DLG3 DLGAP4 DLL1 DLX3 DLX4 DLX5 DLX6 DMTN DNAAF2 DNAJB12 DNAJC17 DNAJC4 DNMT3A DOK7 DPAGT1 DPF1 DPH2 DPM3 DRC4 DSCAML1 DUSP26 DUSP8 DYNLT1 E2F2 E2F4 EEF1A2 EEIG1 EFHD2 EFNA1 EFNA3 EFNB1 EGR1 EHD1 EHMT1 ELK4 ELMO3 ELN ELOVL1 EMG1 EML3 ENDOV ENKD1 ENO3 EPHB4 EPN3 ERF ESRP1 ETF1 EXOC2 EXOC3 EXOC3L1 FAAP20 FADS1 FADS2 FAF1 FAM110A FAM174B FAM174C FAM50A FAM76B FANCA FASTK FAU FEN1 FGF17 FHIP2B FIZ1 FKBP2 FLRT1 FNBP4 FOXA1 FOXG1 FOXO6 FREY1 FRMD1 FRMD8 FTH1 FXYD2 FXYD3 FXYD6 FXYD6-FXYD2 G6PC3 G6PD GADD45A GBA2 GCHFR GCK GDF11 GDI1 GINS2 GJC2 GNAS GNB1 GNG3 GNG4 GOLPH3 GP5 GPANK1 GPR153 GPR37L1 GPRC5C GPT GPX2 GREP1 GRIK3 GRIK4 GRIN2D GRK2 GRM4 GSE1 GSK3A GTF2IRD1 GUK1 GZF1 HCFC1 HDAC10 HDAC5 HDGF HES3 HHIPL1 HLA-DMA HMGA1 HNRNPF HOOK2 HOOK3 HR HS6ST1 HSD17B8 HSPA8 IBA57 ICE1 ICMT ID2 ID3 ID4 IER5 IFI30 IGF1R IGSF9 IGSF9B IKBKG IL17C IL17RC IL17RE ILK IMPDH2 INF2 ING1 INPPL1 INSM1 IPO13 IPO5 IQSEC1 IRAK1 IRF2BP2 IRF2BPL IRS2 ISL2 ISYNA1 ITPKB ITPKC JUNB KCNAB2 KCNH2 KCNIP3 KCNK3 KCNT1 KDELR1 KDM2A KDM4C KDM6B KIAA1614 KIF26A KLC2 KLF13 KLF3 KLHL35 KMT2E KRT15 KRT17 KRT19 LAGE3 LARGE2 LBX2 LDB1 LDLRAP1 LETM1 LETM2 LFNG LGR6 LHX2 LHX3 LIFR LIMK1 LMBRD2 LMNA LOC107984638 LOXL1 LPCAT1 LPIN1 LRFN4 LRP10 LRP11 LRP5 LRRC14 LRRC15 LRRC24 LRRC41 LRRC61 LRRFIP1 LRRN2 LRTM2 LSR LTB4R LTB4R2 LTBP3 LTC4S LURAP1 LZTS2 MAD1L1 MAFG MAP7D1 MAP7D2 MAPK12 MAPK13 MAPK8IP1 MARCHF6 MATCAP1 MBD3 MCF2L MCRIP2 MDH2 MDK MEF2D MEGF6 MELTF MEPCE MEST METTL27 MEX3D MGAT4B MKLN1 MKNK1 MKNK2 MLLT1 MLPH MMRN2 MPP3 MRM1 MRPL12 MRPL18 MRPL20 MRPL24 MRPL36 MRPL49 MSI2 MSMP MTA1 MTA2 MTCL1 MTCL2 MTFR1L MTSS2 MTX1 MUS81 MYBL2 MYL3 MYO18A MYRF MYT1 NAA38 NACC2 NADK NADK2 NAP1L4 NAV1 NCOR2 NCS1 NDOR1 NDST1 NDUFAF3 NDUFAF6 NDUFS6 NECAB3 NECTIN1 NELFA NFIC NFKBIA NHERF1 NIBAN2 NICOL1 NIM1K NIPBL NKAIN1 NKX2-1 NNT NOL4L NPHP4 NPTX1 NR4A2 NRM NRN1 NSD2 NSD3 NSMAF NSMF NSUN2 NTN3 NUDT18 NUDT22 ORAI1 OTULIN OVOL2 P4HB P4HTM PACS2 PACSIN1 PADI1 PADI3 PAH PAIP1 PANX1 PAQR4 PARD6A PATZ1 PAX5 PAX8 PAXIP1 PC PCDH1 PCED1A PCGF1 PCGF2 PCMTD1 PDRG1 PEDS1 PEDS1-UBE2V1 PEMT PER1 PEX16 PFDN6 PFN1 PHB2 PHF1 PHF12 PHF2 PHLDA3 PHOX2A PIDD1 PIK3R2 PIM1 PITPNM1 PKMYT1 PKP1 PLCB3 PLCG1 PLEKHG2 PLEKHG3 PLEKHH3 PLXNA2 PLXND1 PMEPA1 PNKP PODXL POMGNT1 POU2AF2 POU2AF3 PPDPF PPIA PPOX PPP1R14B PPP1R16A PPP1R18 PPP1R35 PPRC1 PPT2 PRCC PRDM10 PRKAG2 PRLR PRMT2IP PROM2 PRP4K PRPF6 PRRT1 PSD4 PSMA7 PSMB3 PSRC1 PTCH1 PTH1R PTMA PTOV1 PTPN6 PTPRCAP PTPRF PTPRJ PWWP2B PYCR1 PYGB QRICH1 RAB11FIP4 RAB15 RAB1B RAI1 RALGDS RANBP9 RASA3 RASD1 RBFOX3 RBM38 RCE1 RD3 RECQL4 REEP2 REEP4 REM2 RFX2 RGL2 RGP1 RGS16 RHOF RIMS2 RIN1 RING1 RNF167 RNF170 RNF220 ROM1 RORC RPL38 RPS19BP1 RPS6KA4 RPS6KB2 RTN3 RXRA RXRB SACK1G SAE1 SAMD10 SAMD11 SCYL1 SDC1 SDC4 SELENON SEMA5A SEPTIN9 SETD1B SEZ6 SGMS1 SH2D6 SH3BP2 SH3GL1 SH3PXD2A SH3TC1 SHB SHF SIPA1L3 SIRPA SIX3 SKI SKP2 SLBP SLC10A3 SLC25A10 SLC25A11 SLC25A22 SLC25A29 SLC25A45 SLC29A3 SLC2A1 SLC33A2 SLC35H1 SLC39A13 SLC39A7 SLC47A2 SLC4A2 SLC50A1 SLC9A1 SMIM29 SMOC1 SNX33 SOD2 SOHLH1 SOX11 SOX13 SOX4 SPATA20 SPDEF SPEF1 SPIRE2 SPTB SPTBN2 SQSTM1 SRC SRCIN1 SRD5A1 SREBF1 SS18L1 SSBP4 SSH3 SSNA1 SSRP1 ST3GAL4 STARD10 STEAP3 STK35 STRA6 STXBP1 STYXL1 SUN2 SYNGAP1 SYTL3 SYVN1 TACC3 TAF10 TAGLN2 TAPBP TBC1D17 TBC1D24 TCF20 TCP1 TECPR1 TEDC1 TEDC2 TENT4A TESC TEX22 TFAP2A TFEB THBS3 TKT TM7SF2 TMCC2 TMED4 TMEM129 TMEM151A TMEM164 TMEM179 TMEM187 TMEM203 TMEM250 TMEM253 TMEM258 TMEM267 TMEM278 TMEM61 TMEM63C TMIE TMUB1 TNRC18 TOR3A TP53I11 TP53INP2 TP73 TPCN1 TPP1 TPRN TRAPPC3 TRAPPC9 TRIB1 TRIM28 TRIM47 TRIO TRIP13 TRMT61A TRMT9B TRPT1 TSC22D1 TSKU TSPAN1 TSPAN14 TSPAN18 TSPAN9 TSSC4 TTC39A TTC6 TUBB2B TUBGCP6 TUNAR TUT1 TXNDC5 UBE2M UBE2V1 UBL4A UNC5A UNC5B UQCRH USF2 USP2 USP21 VAC14 VAMP2 VEGFB VPS16 VPS37C VSIG8 WDR27 WDR46 WDR6 WDR90 WNK2 WNT4 WRAP73 WRNIP1 XKR7 YIF1A YKT6 YWHAZ ZBTB1 ZBTB22 ZBTB25 ZBTB35 ZBTB7B ZC3H12A ZC3H4 ZCWPW1 ZDHHC14 ZFAND5 ZFP36 ZFPM1 ZFYVE28 ZIC2 ZIC5 ZMYND8 ZNF219 ZNF292 ZNF512B ZNF524 ZNF580 ZNF581 ZNF865 ZNHIT2

Column: CAS-113-3932-s001.xlsx-S4_Gene_signatures-Unnamed_1
Caption: Public datasets analyzed in this study are summarized in Table **S1**  Table S1‐S13  Click here for additional data file
Genes (141): ABTB3 ADAMTSL2 ALCAM ANKRD37 APLP2 ARL4A ASCL1 ATP2A3 BAMBI BIK BRINP1 BRSK2 BTBD17 CACNA1A CADM1 CALCB CALML3 CDH1 CELF3 CELF4 CEP112 CER1 CHGA CLDN3 CLIC6 CRY1 CXCL14 CXCR4 DDC DLL3 DLL4 DMPK DNAJC1 DNER DPP6 DTX1 EFHD2 ELMO1 EPB41 ERO1B ESPN ETS2 EXTL3 FAAH FAM174A FBXW7 FGF14 FOXA2 FOXJ1 FUT1 GADD45G GCA GFI1 GNAO1 GOLGA7B GRM2 GRP HES1 HRH3 HS3ST6 ICA1 ID2 IGFBP5 INPPL1 INSM1 ITGB1 JAG2 KCNC1 KCNH2 KLC1 KLHL41 KRT18 KRT8 LARGE2 LFNG LRP11 LY6H MAP6 MAP7 MUC20 MYCL MYO1D MYO5B NKX2-1 NOL4 NRXN1 NUCB2 PGBD5 PGS1 PKIB PROM1 PTPRN2 PTPRU QSOX2 RAB17 RAB3B RASD1 RBPJ RET RGS7 RPH3AL RPTOR RTN1 SACK1H SCG2 SCG3 SCGB1A1 SEC14L1 SELENOW SEM1 SERGEF SHISA2 SHROOM3 SKAP1 SLC35D3 SMOC2 SMPD3 SNAP25 SOX1 SOX2 SPINT2 ST14 ST8SIA3 SYT1 SYT13 SYT7 TBC1D8 TMEM181 TMEM184A TMEM45B TMEM80 TOX TOX3 TRIM3 TTC39A WFDC2 WSB2 WSCD1 WWC1 ZDHHC14 ZNF706

Column: CAS-113-3932-s001.xlsx-S4_Gene_signatures-Unnamed_2
Caption: Public datasets analyzed in this study are summarized in Table **S1**  Table S1‐S13  Click here for additional data file
Genes (60): AJUBA AQP6 ATP4A AXL BPIFB2 C1S CAVIN1 CDH15 CLEC11A CMKLR1 COL18A1 COL1A1 COL5A1 COL5A3 COL6A2 CTSD DEFA4 DLC1 DLGAP2 DMKN EFS EGFL7 EPHB4 FAM20C FSTL3 GIP GPC1 GPR61 GRM6 HES5 IL11 IL4R LTBP4 LY6K MMP14 MMP17 OR10C1 OR1I1 OTOS PCSK9 PDGFA PEAR1 PLCH2 PLVAP RIN1 SBSN SEMA7A SIGLEC6 SIGLEC7 SLC13A5 SLC22A8 SLC6A19 SLURP1 THBD TNFSF9 TRPM2 UPK1A VSIG2 WNT7A WTIP

Column: CAS-113-3932-s001.xlsx-S5_RNA-seq_in_Lu134A_cells-Unnamed_2
Caption: Public datasets analyzed in this study are summarized in Table **S1**  Table S1‐S13  Click here for additional data file
Genes (275): ACSS1 ACTR1A ADGRG1 ADI1 ADM AMIGO3 ANKLE1 ANKRD23 APC2 ARHGAP23 ARHGEF17 ARTN ARX ASCL1 ASPHD2 ATG13 ATP6V0E1 AUNIP BAD BPNT1 BTBD17 BUB1B-PAK6 C11orf24 C11orf96 C1orf210 C2CD4A C6orf52 CACNG4 CAPN15 CAPNS1 CCDC88B CCN1 CDIPT CDK18 CEACAM21 CELF5 CHMP4B CHST13 CHSY1 CKM CLPSL2 CORO7-PAM16 CRISPLD2 CTDSPL CXCL14 CXCL17 CYCS DAGLA DEXI DLL3 DLL4 DLX5 DMXL1 EBAG9 EEIG1 ENTPD2 ENTPD8 EPHB2 ESPN ESRRA EVPL EVPLL EYA2 F12 F8A2 FAM167B FAM222A FBLIM1 FEM1A FGF9 FLNC FSTL3 FXYD7 GADD45B GADD45G GAGE2E GCK GIT1 GLIS2 GLRX5 GNG3 GNG8 GOLGA7 GPR153 GPRC5B GRIN2D GRK5 GTSE1 H1-2 H2AC13 H2AC14 H2AC15 H2AC16 H2AC19 H2AC25 H2AC6 H2AC7 H2BC12 H2BC12L H2BC13 H2BC17 H2BC18 H2BC21 H2BC26 H2BC5 H3C10 H3C12 H4C15 H4C4 H4C8 HES1 HES2 HES5 HES6 HES7 HOXD1 HS3ST6 HSF2BP IL1RAP INPPL1 INSM1 IPO5 IQSEC2 IRF7 ISCA2 ISG15 ITPRIP JUP KIF26A KRT15 KRT9 LAD1 LCLAT1 LENG9 LHX8 LMNB2 LRRC23 LRRC73 LRRN4 LTB MAB21L4 MAFA MAGED4B MAL2 MAPK3 MAPRE1 METTL9 MFAP4 MICOS10-NBL1 MMP11 MRPS24 NAGS NCOR2 NEUROD1 NEUROG2 NGFR NKX1-2 NKX2-8 NOL12 NPPA NPTX2 NR0B2 NR1D1 NUDT17 PACSIN1 PADI2 PAK4 PANO1 PCDHB11 PCP4 PCYT1B PDE2A PEX10 PGAM2 PIAS3 PIGS PIK3R2 PIP4K2B PLEKHG2 PLEKHG5 PLPP1 POU3F1 PPARD PPDPF PRICKLE1 PRKAR2B PRR36 PSKH1 PTGER1 RAB19 RAI14 RAMP2 RARRES2 RAVER1 RBM38 REC8 RHOQ RIPPLY3 RITA1 RNASET2 RNF183 RNF44 RPH3AL RPL36A-HNRNPH2 RPS15 SACK1A SACK1E SBK1 SENP3 SERPINH1 SFXN3 SH2D3A SH2D5 SLC10A4 SLC25A34 SLC31A2 SLC35E1 SLC37A1 SLC44A1 SMCO4 SMPD1 SNCB SOHLH1 SOWAHA SOX4 SPATA25 SPINK2 SPOCK2 SRPRA SSBP3 STIMATE-MUSTN1 SULT2B1 SYBU SYCE2 SYN1 SYNGR4 TAMALIN TCAP TCIRG1 TENT5B TERT TFF3 TGFBRAP1 TIMP2 TLN1 TMEM115 TMEM125 TMEM176B TMEM200A TMEM200C TMEM201 TMEM216 TMEM25 TNF TNFRSF25 TOX2 TP53RK TTC22 UBE2L6 UFSP1 UNCX VASP WNT10A YDJC YKT6 ZDHHC1 ZMIZ2 ZNF213 ZNF215 ZNF358 ZNF362 ZNF689 ZNF703 ZP3 ZSWIM3
